Paper: PMC9677682
Source: Rummagene, which extracts columns of genes from supplementary tables. Genes are given as human symbols even where the study used another organism, and not in the table's order.

Column: v1.xml-Table_1-Gene_symbol
Genes (7): ACTA1, ACTA2, ACTB, ACTBL2, ACTC1, ACTG1, ACTG2

Column: v1.xml-Table_2-Actin-related_proteins_28_251
Genes (20): ACTL10, ACTL6A, ACTL6B, ACTL7A, ACTL7B, ACTL8, ACTL9, ACTR10, ACTR1A, ACTR1B, ACTR2, ACTR3, ACTR3B, ACTR3C, ACTR5, ACTR6, ACTR8, ACTRT1, ACTRT2, ACTRT3

Column: v1.xml-Table_2-Capping_proteins_7
Genes (7): ADD1, ADD2, CAPG, CAPZA1, CAPZA2, CAPZA3, CAPZB

Column: v1.xml-Table_2-Capping_protein_regulators_8
Genes (11): CARMIL1, CARMIL2, CARMIL3, CD2AP, IQANK1, MTPN, PLEKHO1, RCSD1, SH3KBP1, WASHC2A, WASHC2C

Column: v1.xml-Table_4-BAF_family
Genes (22): ACTB, ACTL6A, ACTL6B, ARID1A, ARID1B, BCL7A, BCL7B, BCL7C, DPF1, DPF2, DPF3, SMARCA2, SMARCA4, SMARCB1, SMARCC1, SMARCC2, SMARCD1, SMARCD2, SMARCD3, SMARCE1, SS18, SS18L1

Column: v1.xml-Table_4-CHD_family
Genes (19): ACTB, ACTL6A, ACTL6B, ARID2, BCL7A, BCL7B, BCL7C, BRD7, PBRM1, PHF10, SMARCA2, SMARCA4, SMARCB1, SMARCC1, SMARCC2, SMARCD1, SMARCD2, SMARCD3, SMARCE1

Column: v1.xml-Table_4-INO80_family
Genes (18): ACTB, ACTL6A, ACTL6B, BCL7A, BCL7B, BCL7C, BICRA, BICRAL, BRD9, SMARCA2, SMARCA4, SMARCC1, SMARCC2, SMARCD1, SMARCD2, SMARCD3, SS18, SS18L1

Column: v1.xml-Table_4-Unnamed_4
Genes (17): CDK2AP1, CHD3, CHD4, CHD5, CSNK2A1, GATAD2A, GATAD2B, HDAC1, HDAC2, MBD2, MBD3, MTA1, MTA2, MTA3, RBBP4, RBBP7, ZBTB7A

Column: v1.xml-Table_4-Unnamed_5
Genes (8): ASH2L, CHD6, CHD7, CHD8, CHD9, PARP1, RBBP5, WDR5

Column: v1.xml-Table_4-Unnamed_6
Genes (17): ACTB, ACTL6A, ACTR5, ACTR8, INO80, INO80B, INO80C, INO80D, INO80E, MCRS1, NFRKB, RUVBL1, RUVBL2, TFPT, UCHL5, YY1, YY1AP1

Column: v1.xml-Table_4-Unnamed_7
Genes (12): ACTB, ACTL6A, ACTR6, DMAP1, H2AZ1, H2BC21, RUVBL1, RUVBL2, SRCAP, VPS72, YEATS4, ZNHIT1

Column: v1.xml-Table_4-Unnamed_8
Genes (19): ACTB, ACTL6A, ANP32E, BRD8, DMAP1, EP400, EPC1, EPC2, ING3, KAT5, MEAF6, MORF4L1, MORF4L2, MRGBP, RUVBL1, RUVBL2, TRRAP, VPS72, YEATS4

Column: v1.xml-Table_4-Unnamed_12
Genes (6): BACC1, BPTF, HMGXB4, RBBP4, RBBP7, SMARCA1
